Paper: PMC7215344
Gene lists read by software from the paper's tables and supplementary files (Rummagene). Names were converted to human gene symbols, whatever the organism studied; row order is not kept.

Column: ijerph-17-02627.nxml--Position
Caption: observed at the lower concentration. According to ANOVA and Tukey’s honestly significant difference test (**Table 1**)  Tukey’s multiple comparison test for parameters between two concentrations (a: before 0.01 mg/L; b: after 0.01 mg/L; c: before 0.1 mg/L; d: after 0.1 mg/L). Groups are divided by upper lines and under lines based on Tukey’s multiple comparison test (P < 0.05)p1p2p3p4p5p6p7p8p9p10p11p12p13
Genes (6): EXOSC1 EXOSC10 EXOSC2 EXOSC6 EXOSC8 EXOSC9
